Gene lists read by software from the paper's tables and supplementary files (Rummagene). Names were converted to human gene symbols, whatever the organism studied; row order is not kept.

Genes (2482): A2M, A2ML1, A4GALT, AARD, AASS, ABCA1, ABCA10, ABCA12, ABCA3, ABCB9, ABCC2, ABCD1, ABHD1, ABHD14B, ABLIM2, ABLIM3, ABR, ACAA2, ACADS, ACBD7, ACE, ACER2, ACHE, ACKR2, ACKR3, ACOX2, ACP3, ACP5, ACP7, ACSL1, ACSL5, ACSM1, ACSS3, ACTA2, ACTBL2, ACVR1C, ACVRL1, ADAM12, ADAM19, ADAMTS12, ADAMTS14, ADAMTS16, ADAMTS20, ADAMTS3, ADAMTS5, ADAMTS6, ADAMTS7, ADAMTS9, ADAMTSL1, ADAMTSL4, ADCY5, ADD2, ADD3, ADGRE1, ADGRE2, ADGRE5, ADGRF1, ADGRF4, ADGRL1, ADGRL2, ADGRL3, ADGRL4, ADGRV1, ADH7, ADISSP, ADM, ADM5, ADORA1, ADPRH, ADRA1D, AEBP1, AFAP1L2, AFDN, AGMAT, AGMO, AGPS, AHRR, AIM2, AJAP1, AJUBA, AK4, AK5, AK7, AKAP12, AKAP7, AKNAD1, AKR1C1, AKR1C2, AKR1D1, AKT3, ALDH1A1, ALDH1A3, ALDH1L2, ALDH3A1, ALDH3B2, ALDH5A1, ALG1L2, ALK, ALOX5, ALOXE3, ALPG, ALPK3, ALPL, ALPP, ALX1, AMER1, AMN1, AMZ1, ANGPT1, ANGPTL2, ANK2, ANKFN1, ANKLE1, ANKRD22, ANKRD33B, ANKRD34A, ANKRD44, ANKRD45, ANKRD6, ANKS6, ANO2, ANO3, ANO5, ANO7, ANO8, ANOS1, ANPEP, ANXA6, ANXA9, AOC1, AOC2, AOX1, AP5B1, APBA2, APBB1, APCDD1, APCDD1L, APEX1, APH1B, APLP1, APOBEC3D, APOBEC3G, APOBEC3H, APOC1, APOD, APOL2, APPL1, ARC, ARG2, ARHGAP20, ARHGAP22, ARHGAP24, ARHGAP25, ARHGAP28, ARHGAP30, ARHGAP4, ARHGEF37, ARHGEF6, ARHGEF9, ARL14EPL, ARL4C, ARL4D, ARL6IP5, ARL9, ARMCX1, ARMCX3, ARNT2, ARRB2, ARSD, ARSI, ARSL, ASAP3, ASB9, ASCL2, ASIC2, ASPHD1, ASRGL1, ASTN1, ASTN2, ATF3, ATG9B, ATOH8, ATOSB, ATP10A, ATP10D, ATP13A1, ATP2B4, ATP6V0A4, ATP6V1B1, ATP8A2, ATP8B4, ATXN10, AURKC, AUTS2, AVPR2, AZGP1, B3GALT2, B3GALT5, B3GAT1, B3GNT7, B4GALNT4, BACH2, BAIAP2L2, BARX1, BARX2, BATF2, BBC3, BBOF1, BCHE, BCL11A, BCL11B, BCL2A1, BCL2L10, BCO1, BCO2, BCORL1, BDKRB2, BDNF, BEST3, BEX4, BHLHE40, BICC1, BICDL2, BIN1, BIRC3, BLACAT1, BLM, BLMH, BMERB1, BMP2, BMP3, BMP4, BMP6, BMP7, BMP8B, BNC2, BNIPL, BOC, BRINP2, BRSK1, BRSK2, BSPRY, BST1, BST2, BTBD19, BTC, BTD, BTG1, BTN3A1, C10orf143, C10orf67, C12orf56, C13orf46, C15orf62, C16orf54, C16orf86, C1QTNF2, C1orf74, C20orf202, C2CD4A, C3AR1, C3orf18, C3orf52, C3orf70, C3orf80, C4BPB, C4orf50, C5, C5orf46, C5orf63, C8orf88, CA3, CA9, CACNA1A, CACNA2D1, CACNB4, CACNG4, CADM4, CADPS2, CALB1, CALB2, CALCOCO1, CALCRL, CALD1, CALHM5, CALHM6, CALML4, CAMK1, CAMK1G, CAMK2B, CAMK2N2, CAMK4, CAMKK1, CAPN5, CAPS, CARD14, CASP1, CASP9, CASQ2, CASTOR2, CATSPER1, CATSPERG, CATSPERT, CAV1, CAV2, CAVIN2, CBX7, CC2D2A, CCDC102B, CCDC122, CCDC136, CCDC141, CCDC181, CCDC184, CCDC3, CCDC33, CCDC40, CCDC68, CCDC69, CCDC71L, CCDC74A, CCDC81, CCDC85A, CCDC88B, CCK, CCL22, CCL26, CCL3L3, CCN2, CCN3, CCN6, CCNA1, CCNB3, CCRL2, CD163L1, CD180, CD22, CD274, CD300C, CD302, CD33, CD40, CD5, CD52, CD55, CD70, CD74, CD96, CDC42BPG, CDCA7, CDH1, CDH11, CDH12, CDH18, CDH19, CDH23, CDH24, CDH26, CDH8, CDIP1, CDK5R1, CDK5R2, CDKL1, CDKL5, CDKN1A, CDKN2A, CDYL2, CEACAM1, CEACAM19, CEACAM5, CEACAM6, CELSR2, CEP112, CERCAM, CERK, CERKL, CERS3, CERS4, CERS6, CES4A, CFAP300, CFAP418, CFAP54, CFAP57, CFAP73, CFI, CFLAR, CGAS, CGB5, CGN, CGREF1, CHCHD10, CHD9NB, CHMP5, CHP2, CHRFAM7A, CHRM3, CHRNA7, CHST1, CHST10, CHST2, CHST6, CHSY3, CIB2, CIITA, CIMAP3, CITED2, CLCA2, CLCF1, CLCN4, CLDN3, CLDN4, CLDN8, CLEC11A, CLIC3, CLIC4, CLIC5, CLIP3, CLIP4, CLMN, CLMP, CLTRN, CLXN, CLYBL, CMBL, CNKSR2, CNKSR3, CNR1, CNRIP1, CNTN1, CNTN3, CNTN4, COBL, COCH, COL12A1, COL13A1, COL15A1, COL18A1, COL19A1, COL1A1, COL22A1, COL27A1, COL4A1, COL4A4, COL5A1, COL5A2, COL6A1, COL6A2, COL6A3, COL6A6, COL7A1, COX6B2, COX7B2, COXFA4L3, CPA4, CPE, CPEB1, CPEB2, CPEB4, CPED1, CPLX1, CPM, CPNE4, CPNE7, CPPED1, CPS1, CPVL, CRACR2A, CRCT1, CREB5, CREBRF, CRELD1, CRELD2, CRIP2, CRISPLD1, CRISPLD2, CRYBG2, CSAG1, CSAG2, CSAG3, CSF1R, CSF2RA, CSGALNACT1, CSMD1, CSPG4, CSPG5, CSRNP1, CSRNP3, CST6, CT45A1, CT45A10, CT45A5, CT55, CT83, CTHRC1, CTSC, CTSF, CTSH, CTSK, CTSO, CTSS, CTSV, CUTC, CX3CL1, CXCL1, CXCL8, CXCR2, CXXC5, CYB5R2, CYFIP2, CYGB, CYP11A1, CYP24A1, CYP27A1, CYP2A13, CYP2B6, CYP2J2, CYP2S1, CYP4B1, CYP4F11, CYP4F2, CYP4F3, CYP4X1, CYP7B1, CYRIA, CYSRT1, CYTH4, DAAM2, DAB2, DAB2IP, DAGLA, DAPK1, DAPK2, DBN1, DBNDD1, DCAF8L2, DCLK2, DCP1B, DCUN1D3, DDAH2, DDIT4L, DDO, DDR2, DENND6B, DEPP1, DGKG, DHDH, DHX58, DIAPH2, DIP2C, DIRAS1, DISC1, DKK3, DLG4, DLK2, DLL1, DLL4, DLX3, DMBT1, DMRTA1, DNAH10, DNAH2, DNAH3, DNAJC22, DNASE1L1, DNER, DOC2A, DOCK10, DOCK11, DOCK2, DOCK3, DOCK8, DPF3, DPP4, DPP6, DPYSL5, DRC9, DRD2, DSC2, DSCAM, DSG1, DSG4, DTNA, DTX1, DUSP1, DUSP10, DUSP16, DUSP4, DUSP8, DUSP9, DYNC1I1, DYNC2H1, DYNLT2B, DYNLT3, DZIP1, EBF3, ECM2, EDA2R, EDAR, EDARADD, EDIL3, EDNRB, EEF1A2, EEF1AKMT1, EFCAB6, EFEMP2, EFHB, EFNB1, EFR3B, EFS, EGF, EGFLAM, EGR3, EGR4, EHD3, EIF5A2, ELAPOR1, ELAPOR2, ELAVL2, ELF3, ELFN2, ELK3, ELMO1, ELOVL2, ELOVL4, ELOVL7, EMILIN1, EMILIN2, EML1, EMP1, EMP3, EN2, ENG, ENO2, ENPEP, ENPP4, ENPP5, ENPP6, ENTPD8, ENTREP1, EPAS1, EPB41L4A, EPB41L5, EPDR1, EPGN, EPHA3, EPHA4, EPHA5, EPHA7, EPHB1, EPHB6, EPHX3, EPHX4, EPOR, EPPIN, EPPIN-WFDC6, EPPK1, EPS8L1, ERBB3, ERICH5, ERMN, ERN2, ERP27, ERRFI1, ESAM, ESM1, ESPN, ETV1, EVA1B, EVA1C, EVI2A, EVL, EXOC3L4, EXOSC8, EXTL1, EYA1, EYA2, EYA4, EYS, F2RL2, F5, FA2H, FAAH, FABP4, FABP5, FABP6, FAM114A1, FAM124A, FAM131B, FAM133A, FAM161A, FAM171A1, FAM174B, FAM178B, FAM184B, FAM20C, FAM221A, FAM25A, FAM47E, FAM78A, FAM78B, FAM86B1, FAM90A1, FAP, FARP1, FAT3, FAXC, FAXDC2, FBLN1, FBN1, FBP1, FBXO10, FBXO2, FBXO4, FBXO6, FCGBP, FCGR2A, FCGRT, FCHSD1, FCRL5, FCRLA, FCRLB, FER1L6, FES, FETUB, FEZ1, FFAR4, FGD2, FGF1, FGF11, FGF13, FGF5, FGF9, FGFR1, FGFR3, FGFRL1, FHL1, FHL5, FHOD3, FIBCD1, FKBP10, FLNB, FLRT2, FLVCR2, FMN1, FMN2, FMNL1, FMNL3, FMOD, FN1, FNDC4, FOCAD, FOXA2, FOXC2, FOXD3, FOXE1, FOXF1, FOXF2, FOXN1, FOXO4, FOXR2, FOXRED2, FRAS1, FREM2, FRMD3, FRMPD2, FRMPD3, FRMPD4, FRY, FSD1, FSIP1, FSTL4, FSTL5, FTCDNL1, FUCA1, FUCA2, FUT2, FUT9, FXYD5, FXYD7, FYB1, FYN, FZD1, FZD10, FZD8, G0S2, GABRB3, GABRE, GABRG2, GAL, GALC, GALK1, GALNT10, GALNT13, GALNT14, GALNT18, GALNT5, GALNT9, GARNL3, GAS6, GAS7, GASK1B, GAST, GATA4, GATD3, GBP2, GCAT, GCLM, GCNT2, GCNT3, GCNT4, GCOM1, GCSAM, GDA, GDF11, GDF15, GDNF, GDPD1, GDPD2, GDPD3, GDPD5, GEM, GEMIN8, GFI1, GFPT2, GGN, GGT7, GHDC, GIMAP2, GIMAP6, GIPC1, GIPC2, GIPC3, GIPR, GJA5, GJB1, GJB2, GJB4, GJB6, GK, GLB1L2, GLCCI1, GLI2, GLIPR1, GLIPR2, GLIS3, GLMP, GLRB, GLRX, GLUL, GLYCTK, GMIP, GMPR, GNB4, GNE, GNG11, GNG13, GNG2, GNGT1, GNGT2, GOLGA7B, GOLT1A, GPAT3, GPC1, GPC6, GPD1, GPNMB, GPR15, GPR158, GPR160, GPR173, GPR176, GPR37, GPR37L1, GPR78, GPRC5A, GPRC5B, GPRC5D, GPSM1, GPSM3, GPX2, GPX3, GPX7, GRAMD1B, GRAMD1C, GRAMD2A, GRAMD4, GRB7, GREB1, GRHL1, GRHL2, GRHL3, GRIA2, GRID1, GRID2, GRIP2, GRK5, GRTP1, GSDMA, GSG1, GSN, GSPT2, GSTM1, GSTM3, GTSF1, GUCY1A1, GXYLT2, GYPC, H3C6, HAP1, HAPLN1, HAPLN3, HAS2, HBE1, HBEGF, HBP1, HDX, HECW1, HENMT1, HERC6, HES7, HID1, HIPK2, HLA-DMA, HLA-DMB, HLA-DPA1, HLA-DPB1, HLA-DQB2, HLA-DRA, HLA-DRB1, HLA-DRB5, HLX, HMCN1, HMCN2, HMGA2, HNF4G, HNMT, HOPX, HOXB13, HOXB2, HOXB3, HOXB5, HOXB8, HOXB9, HOXC8, HOXD10, HOXD11, HOXD13, HOXD8, HPCAL4, HPDL, HPGD, HPS4, HRCT1, HRH2, HRNR, HS3ST2, HS3ST3A1, HS3ST4, HS6ST2, HSD11B1, HSD11B1L, HSD17B1, HSD17B11, HSD17B3, HSD3B1, HSD3B7, HSH2D, HSPA12A, HSPB3, HSPB8, HTRA3, HVCN1, HYDIN, ICA1, ID4, IER2, IFFO1, IFI6, IFIT1, IFIT2, IFNLR1, IFT88, IGF2, IGF2BP1, IGFBP2, IGFBP4, IGFBP5, IGFL1, IGFL2, IGFN1, IGSF1, IL11, IL12A, IL12RB1, IL13RA2, IL17RC, IL17RD, IL17RE, IL1A, IL1B, IL1R1, IL1R2, IL1RAPL1, IL1RAPL2, IL1RN, IL20RA, IL22RA1, IL23A, IL24, IL2RG, IL31RA, IL32, IL33, IL37, IL40, IL6, ILDR1, ILDR2, IMPA2, ING4, INHBB, INKA1, INPP4A, INPP5D, INSIG1, INSYN2B, IQCF1, IQCN, IRAG1, IRAK1BP1, IRAK2, IRF7, IRF8, IRS1, IRX1, IRX2, IRX4, ISG20, ISLR, ISM1, ITGA1, ITGA10, ITGA11, ITGA2, ITGA4, ITGA5, ITGAL, ITGAM, ITGAX, ITGB2, ITGB3, ITGB8, ITM2C, ITPKC, ITPR1, ITPRID1, ITPRIPL1, IVNS1ABP, JAG1, JAG2, JAK3, JAKMIP2, JAM3, JAZF1, JCAD, JDP2, JUP, KALRN, KAT2B, KBTBD11, KBTBD6, KBTBD7, KCNA7, KCNC3, KCND3, KCNF1, KCNG1, KCNH1, KCNH2, KCNH3, KCNH5, KCNH8, KCNJ12, KCNJ15, KCNK15, KCNK9, KCNMA1, KCNMB4, KCNN4, KCNQ3, KDELR3, KDR, KIAA0319, KIAA0930, KIAA1549, KIAA1549L, KIF13B, KIF1A, KIF21B, KIF26A, KIF5A, KIF5C, KIF6, KIRREL3, KIT, KITLG, KLF14, KLF2, KLF4, KLF9, KLHDC7A, KLHDC8B, KLHL13, KLHL29, KLHL3, KLHL30, KLHL31, KLHL4, KLHL9, KLK12, KLK13, KLK6, KLK7, KMO, KPNA7, KREMEN1, KRT1, KRT15, KRT16, KRT18, KRT32, KRT34, KRT4, KRT5, KRT6B, KRT77, KRT8, KRT80, KRT81, KRT83, KRT84, KRT86, KRT9, KRTAP2-3, KRTAP3-1, KSR2, KYNU, L1CAM, LAG3, LAMA1, LAMA3, LAMA4, LAMB2, LAMP3, LANCL3, LARGE2, LAT2, LCA5L, LCE1D, LCE1E, LCN2, LCP1, LCTL, LDHC, LDLR, LEF1, LEMD1, LFNG, LGALS1, LGALS7, LGALS7B, LHFPL2, LHFPL6, LHX1, LIAT1, LIF, LIMCH1, LIMS2, LIN28B, LINGO2, LIPC, LIPH, LIPK, LIPM, LIX1L, LMCD1, LMO3, LMO7, LMOD1, LMOD3, LMX1B, LNX1, LOC102723996, LOC102724428, LOC122539214, LONRF2, LONRF3, LOX, LOXL1, LOXL4, LPAR1, LPAR3, LPIN1, LPIN2, LPL, LPXN, LRAT, LRATD1, LRATD2, LRFN1, LRMDA, LRP1, LRP2, LRP3, LRP4, LRRC17, LRRC2, LRRC37A3, LRRC4, LRRC75B, LRRK2, LRRN4, LTB4R, LTBP1, LTBP2, LTBP3, LTF, LUM, LURAP1, LURAP1L, LUZP2, LY6G6C, LY96, LYL1, LYNX1, LYPD1, LYPD6, LYPD6B, LYPD8, LYRM1, LYST, LYZ, LZTS3, MAB21L1, MACC1, MACF1, MAF, MAFA, MAFK, MAGEA1, MAGEA10, MAGEA11, MAGEA12, MAGEA2, MAGEA2B, MAGEA3, MAGEA4, MAGEA6, MAGEB2, MAGEB6, MAGEC1, MAGEC2, MAGED1, MAGI1, MAGI2, MAL2, MAML3, MAMLD1, MAN1A1, MANSC1, MAOB, MAP1B, MAP1LC3A, MAP1S, MAP3K7CL, MAP4K2, MAP6, MAP9, MAPK12, MAPK8IP3, MAPT, MARCHF4, MARCKSL1, MARCO, MARK1, MAST4, MATK, MATN2, MC3R, MCAM, MCF2L, MCOLN2, MCOLN3, MCTP1, MDGA1, MDGA2, MDM2, ME3, MED12L, MEGF10, MEIS3, MELTF, MEOX2, METRNL, METTL27, MEX3D, MFAP2, MFAP5, MFGE8, MGAM2, MGARP, MGLL, MGP, MGST1, MIA, MICU3, MINDY1, MIPEP, MISP3, MKRN2OS, MLANA, MLLT11, MLLT3, MLPH, MME, MMP1, MMP10, MMP13, MMP15, MMP16, MMP19, MMP24, MMP7, MNS1, MOCS1, MOSMO, MOXD1, MPDZ, MPIG6B, MPP4, MPPED1, MPPED2, MPV17L, MPZ, MRAS, MRC2, MRGPRF, MS4A15, MSMO1, MSX1, MTHFD1, MTMR8, MTSS2, MTURN, MTUS2, MUC1, MUC15, MUC16, MUC19, MUC2, MUC3A, MUC5B, MUTYH, MVP, MX2, MXRA5, MXRA8, MYADM, MYBL1, MYC, MYCL, MYCN, MYEF2, MYEOV, MYH1, MYH13, MYH2, MYH4, MYH8, MYL9, MYO18B, MYO5B, MYO7A, MYO7B, MYOCD, MYOM3, MYPN, NAA11, NAALADL2, NACAD, NADK2, NANOS1, NAP1L3, NATD1, NBEA, NBEAL2, NBPF14, NBPF6, NCAM1, NCAM2, NCF2, NCKAP5, NCKAP5L, NDN, NEB, NEBL, NECAB1, NECTIN2, NECTIN3, NECTIN4, NEFM, NEGR1, NEK11, NEK3, NELL2, NEO1, NEU1, NEURL1B, NFATC2, NFE2, NGEF, NGF, NHERF2, NHLH2, NICOL1, NID2, NKX2-4, NKX2-5, NKX6-1, NLGN4X, NLRP1, NLRP10, NLRP11, NLRP3, NLRP5, NLRP7, NME4, NMNAT2, NMNAT3, NMUR2, NNMT, NOD2, NOG, NOL4L, NOS1, NOS3, NOX3, NPAS2, NPEPPS, NPFFR2, NPHP4, NPM3, NPNT, NPPB, NPTX1, NPTX2, NPY4R, NR0B1, NR1D1, NR3C2, NR4A1, NRARP, NREP, NRG1, NRG2, NRG4, NRIP3, NRM, NRROS, NRXN3, NTF3, NTNG1, NTRK2, NTSR1, NUAK1, NUDT17, NWD1, NXN, NYNRIN, OAF, OAS1, OAS2, OASL, OCEL1, OCLN, OGFRL1, OLFM4, OLFML2A, OLR1, OR10H1, OR4C6, OR51B4, OR51B5, OR8G3, OR8G5, OR9I1, OR9Q1, OSBPL6, OSBPL7, OSCAR, OSGEP, OTOGL, OTUB2, OTUD1, OTULINL, OVOL1, OXTR, P2RX5, P2RY1, P3H2, P3H3, P3H4, PADI1, PAG1, PAGE2, PAGE5, PALM, PALM3, PALMD, PAM, PAQR5, PAQR9, PARD6B, PARD6G, PARM1, PARP10, PARP3, PARVB, PAX3, PAX6, PAX8, PBXIP1, PC, PCBP4, PCDH1, PCDH10, PCDH17, PCDH7, PCDHA1, PCDHA10, PCDHA11, PCDHA12, PCDHA13, PCDHA2, PCDHA3, PCDHA4, PCDHA5, PCDHA6, PCDHA7, PCDHA8, PCDHA9, PCDHAC1, PCDHAC2, PCDHB10, PCDHB11, PCDHB13, PCDHB14, PCDHB16, PCDHB2, PCDHB4, PCDHB5, PCDHB6, PCDHB7, PCDHB8, PCDHB9, PCDHGA1, PCDHGA10, PCDHGA2, PCDHGA4, PCDHGA6, PCDHGA7, PCDHGA9, PCDHGB1, PCDHGB7, PCOLCE, PCOLCE2, PCSK1, PCSK5, PCSK6, PDCD1LG2, PDCL2, PDE11A, PDE1C, PDE2A, PDE4A, PDE4C, PDE5A, PDE6B, PDE9A, PDGFRB, PDK4, PDLIM3, PDLIM7, PDZD7, PERM1, PEX5L, PFKFB4, PFN2, PFN4, PGBD5, PGCKA1, PGD, PGPEP1, PHACTR3, PHGR1, PHLDB3, PHYHD1, PHYKPL, PI15, PID1, PIGR, PIK3AP1, PIK3C2G, PIM1, PINK1, PITPNM3, PITX3, PIWIL2, PKD1L2, PKIB, PLA2G2A, PLA2G2F, PLA2G3, PLA2G4C, PLA2G4E, PLA2G4F, PLA2G7, PLAAT3, PLAC8, PLAC9, PLAG1, PLAGL1, PLAT, PLAU, PLAUR, PLBD1, PLCB1, PLCB4, PLCH1, PLCXD2, PLEKHA6, PLEKHB1, PLEKHD1, PLEKHF1, PLEKHG1, PLEKHG2, PLEKHG4, PLIN4, PLK3, PLOD3, PLPP2, PLPP4, PLPP7, PLPPR2, PLPPR5, PLXDC2, PLXNA1, PLXNA4, PLXNB3, PLXNC1, PLXND1, PMEPA1, PMP22, PNLIPRP3, PNMA2, PNMA8A, PODXL2, POGLUT2, POLD4, POLE2, POMGNT2, POMZP3, POPDC1, POPDC3, PORCN, POU2F3, POU3F2, POU4F1, PPARA, PPM1K, PPM1L, PPP1R1B, PPP1R1C, PPP1R3E, PPP1R9A, PPP2R2B, PPP2R2C, PPP2R5B, PPP4R3C, PPP4R4, PPT2, PRAME, PRB1, PRB2, PRDM1, PRDM11, PRDM5, PRELP, PRICKLE2, PRKAA2, PRKAG3, PRKAR2B, PRKCD, PRKD1, PROS1, PROX1, PRPF40B, PRR15L, PRR16, PRR5L, PRRG2, PRRT2, PRRT3, PRRT4, PRRX1, PRSS12, PRSS33, PRSS8, PRTG, PRXL2A, PSAPL1, PSCA, PSD3, PSG4, PSG5, PSORS1C1, PTCHD4, PTGER1, PTGER2, PTGES3L, PTGFR, PTGS1, PTGS2, PTH1R, PTHLH, PTK7, PTP4A3, PTPN22, PTPRE, PTPRG, PTPRH, PTPRM, PTPRO, PTPRS, PTPRZ1, PTX3, PXDN, PYGL, PYGO1, PYROXD2, QPCT, QRFPR, RAB11FIP1, RAB17, RAB26, RAB27B, RAB36, RAB39B, RAB3B, RAB3IP, RAB42, RAB43, RAB6B, RABL2A, RABL2B, RADIL, RAET1L, RAG1, RALGPS2, RAMP1, RANBP17, RAPGEF2, RAPGEF4, RAPGEFL1, RASA1, RASA3, RASAL1, RASGRF1, RASGRF2, RASGRP1, RASGRP3, RASIP1, RASSF10, RASSF3, RASSF4, RASSF8, RBBP8NL, RBKS, RBP3, RCAN1, RCN3, RDM1, REEP1, REEP2, RELN, RERG, RFLNB, RFX3, RFX5, RGCC, RGL1, RGL3, RGMA, RGS16, RGS17, RGS2, RGS4, RGS9, RHCE, RHOB, RHOBTB1, RHOF, RHOJ, RHPN1, RIBC2, RIMBP3, RIMKLB, RIMS3, RIN1, RINL, RIPOR2, RLBP1, RND1, RNF123, RNF128, RNF152, RNF157, RNF182, RNF224, ROBO3, ROBO4, ROPN1, RORA, RORB, RP1, RPE65, RPS27L, RPS28, RPS6KA2, RPS6KA6, RPTN, RRAGD, RRM2B, RSAD2, RSPO4, RTL3, RTL5, RTN4RL1, RTP3, RTP4, RUBCNL, RUNDC3A, RUNX3, RYR1, RYR2, RYR3, S100A4, S100A6, S100A7, S100A8, S100A9, S100B, S100P, S1PR1, S1PR4, SAC3D1, SACK1E, SAGE1, SALL1, SAMD5, SAMD9, SAMD9L, SATB1, SATB2, SAXO3, SBSN, SCAMP5, SCAND3, SCARA5, SCARF1, SCART1, SCEL, SCG2, SCG5, SCGB1A1, SCN1B, SCN2A, SCN5A, SCN8A, SCNN1B, SCNN1D, SCNN1G, SCUBE3, SDC2, SDC4, SDCBP2, SEC14L4, SEC24A, SELENOM, SELL, SEMA3A, SEMA3B, SEMA3D, SEMA3E, SEMA3G, SEMA5A, SEMA6B, SEMA6D, SEMA7A, SEPTIN14, SEPTIN3, SERPINA1, SERPINA5, SERPINB1, SERPINB10, SERPINB13, SERPINB2, SERPINB3, SERPINB4, SERPIND1, SERPINE2, SERPINF2, SESN3, SEZ6L2, SFMBT2, SFRP1, SH2B3, SH2D1B, SH3BGRL3, SH3KBP1, SH3RF3, SHANK1, SHC4, SHF, SHISA4, SHISA9, SHOX2, SHROOM1, SHROOM4, SIK1, SIRPB2, SKP2, SLAIN1, SLAMF7, SLAMF9, SLC10A6, SLC12A7, SLC13A5, SLC14A1, SLC16A10, SLC16A2, SLC16A4, SLC16A9, SLC17A5, SLC17A9, SLC1A1, SLC1A3, SLC1A6, SLC22A2, SLC24A3, SLC24A4, SLC25A15, SLC25A29, SLC25A45, SLC26A11, SLC26A7, SLC26A9, SLC27A1, SLC27A2, SLC28A3, SLC29A1, SLC29A3, SLC2A10, SLC2A11, SLC2A12, SLC2A3, SLC2A4RG, SLC2A8, SLC30A4, SLC34A3, SLC35F3, SLC35G2, SLC38A5, SLC39A2, SLC39A8, SLC41A2, SLC44A2, SLC44A4, SLC44A5, SLC45A1, SLC46A3, SLC47A1, SLC47A2, SLC52A1, SLC6A11, SLC6A14, SLC6A15, SLC6A2, SLC6A20, SLC7A2, SLC7A7, SLC7A8, SLC9A2, SLC9A4, SLC9A7, SLCO1B3, SLCO2A1, SLCO4A1, SLCO4C1, SLIT2, SLITRK1, SLITRK5, SLITRK6, SLPI, SLX9, SMAD6, SMIM14, SMIM22, SMO, SMOC1, SMOC2, SMPD1, SMPDL3A, SMPDL3B, SNAI1, SNAI2, SNCB, SNED1, SNN, SNPH, SNRPN, SNTB1, SNX10, SNX21, SOBP, SOCS3, SOD3, SOHLH2, SORBS1, SORBS2, SOST, SOWAHA, SOX5, SP140, SP140L, SP5, SPANXA2, SPANXB1, SPANXC, SPARC, SPATA17, SPATA18, SPATA31C2, SPATA33, SPATA4, SPATA9, SPESP1, SPINK5, SPINK6, SPINK7, SPMIP1, SPP1, SPRED3, SPRR2A, SPRR2D, SPRR2F, SPRR3, SPRY1, SPRY2, SPSB4, SPTBN5, SRGN, SRPX, SRPX2, SRRM3, SSBP2, SSC5D, SSTR1, SSUH2, SSX1, ST3GAL4, ST6GALNAC3, ST8SIA1, ST8SIA4, STARD4, STARD8, STAT2, STAT5A, STBD1, STC1, STEAP1B, STEAP4, STING1, STK31, STK32A, STK32B, STOM, STON1, STOX1, STRA6, STX1A, STX1B, STXBP6, STYK1, SUCLA2, SUCO, SUGCT, SULF1, SULT1E1, SULT2B1, SUN3, SUSD4, SUSD5, SV2A, SVEP1, SVOP, SYBU, SYNC, SYNDIG1, SYNE1, SYNE2, SYNE3, SYNGR3, SYNPO2L, SYT1, SYT11, SYT12, SYT14, SYT16, SYT5, SYT8, SYTL2, SYTL4, SYTL5, TAC1, TACSTD2, TAF7L, TAGAP, TAGLN, TAGLN3, TARS3, TAS1R3, TBC1D1, TBC1D3L, TBKBP1, TBX10, TBX2, TBX20, TBXA2R, TBXAS1, TCAF2, TCF7, TCF7L1, TCN1, TCN2, TCTA, TDRD5, TDRD6, TDRD9, TEC, TECPR1, TENM1, TENM2, TENT5A, TERT, TEX30, TFCP2L1, TFEB, TFPI, TFPI2, TGFA, TGFB2, TGFBR3, TGM1, TGM2, TGM5, THEMIS2, THNSL2, THOC6, THSD7A, TIAM2, TICAM1, TIMP1, TIMP2, TIMP3, TJP3, TLDC2, TLL1, TLN2, TLR1, TLR4, TLR6, TM4SF18, TM4SF19, TM4SF5, TM7SF3, TMC1, TMC4, TMC7, TMCC3, TMEM130, TMEM132A, TMEM154, TMEM156, TMEM163, TMEM169, TMEM170B, TMEM221, TMEM229B, TMEM236, TMEM255A, TMEM270, TMEM45A, TMEM63C, TMEM67, TMEM71, TMEM79, TMEM86A, TMOD1, TMPRSS11E, TMPRSS13, TMPRSS3, TMPRSS5, TMPRSS7, TMT1B, TMTC1, TMTC2, TNFAIP2, TNFRSF10C, TNFRSF10D, TNFRSF11B, TNFRSF13C, TNFRSF1B, TNFRSF8, TNFRSF9, TNFSF15, TNFSF8, TNNC2, TNRC6C, TNS1, TNS2, TNS3, TNS4, TOX, TP53, TP53I11, TP53I3, TP53INP1, TP53INP2, TP63, TPK1, TPM2, TPMT, TPO, TPRG1, TRABD2A, TRABD2B, TRAF3IP3, TRAM1L1, TRANK1, TRAPPC2B, TREML2, TRHDE, TRIB2, TRIM22, TRIM36, TRIM38, TRIM58, TRMT9B, TRPC4, TRPM2, TRPM6, TRPS1, TRPV2, TRPV3, TRPV4, TRPV6, TSHZ3, TSKU, TSPAN10, TSPAN12, TSPAN18, TSPAN2, TSPAN31, TTC12, TTC38, TTC39A, TTC7B, TTLL12, TTLL7, TTYH1, TUBA1A, TUBB8, TUSC1, TXK, TXNDC16, TYRP1, UBE2QL1, UBE3D, UCP2, UGT1A1, UGT1A6, UGT8, ULBP1, ULK1, ULK3, UNC13A, UNC5A, UNC5B, UNC5D, USH1G, USP2, USP44, VAMP5, VAV1, VAV3, VCAN, VCX, VCX2, VCX3A, VCX3B, VEPH1, VGLL1, VGLL3, VILL, VIM, VIPR1, VLDLR, VNN1, VNN2, VPS37D, VSTM5, VTCN1, VWA1, VWA2, VWA5A, VWA7, VWF, WAS, WBP2, WDFY4, WDR17, WDR45, WDR72, WFDC10B, WFDC12, WFDC2, WFDC3, WFDC6, WFS1, WIPF1, WIPI1, WNK2, WNK4, WNT10A, WNT11, WNT16, WNT2B, WNT4, WNT5A, WNT5B, WNT7B, WNT9A, WSCD1, WT1, WTIP, XAGE1B, XCL1, XCR1, XG, XIRP2, XK, XRCC3, XRCC4, YIF1B, YPEL2, YPEL3, YPEL5, ZBTB18, ZBTB20, ZBTB32, ZBTB47, ZBTB7C, ZC4H2, ZCCHC24, ZDHHC2, ZEB1, ZEB2, ZFHX2, ZFHX4, ZFP14, ZFP28, ZFP42, ZFP57, ZFP82, ZIC1, ZIC2, ZIC4, ZIK1, ZMAT3, ZMYND8, ZNF134, ZNF160, ZNF211, ZNF22, ZNF254, ZNF256, ZNF257, ZNF264, ZNF274, ZNF280A, ZNF300, ZNF320, ZNF329, ZNF334, ZNF347, ZNF420, ZNF43, ZNF430, ZNF433, ZNF461, ZNF469, ZNF470, ZNF486, ZNF487, ZNF488, ZNF492, ZNF493, ZNF513, ZNF518B, ZNF528, ZNF530, ZNF547, ZNF548, ZNF549, ZNF556, ZNF560, ZNF563, ZNF568, ZNF569, ZNF573, ZNF582, ZNF585B, ZNF608, ZNF615, ZNF616, ZNF626, ZNF66, ZNF671, ZNF677, ZNF681, ZNF682, ZNF69, ZNF704, ZNF726, ZNF730, ZNF737, ZNF772, ZNF773, ZNF804A, ZNF813, ZNF814, ZNF816, ZNF827, ZNF829, ZNF83, ZNF836, ZNF844, ZNF846, ZNF85, ZNF853, ZNF878, ZNF879, ZNF880, ZNF883, ZNF91, ZNF93, ZNF98, ZSCAN30, ZSWIM4, ZYG11A
Column: cd-23-0389_supplementary_table_2_suppst2.xlsx-DeSeq2_Parental_vs_Switched-GeneID
Caption: RNA-seq and GSEA results in switched vs non-switched keratinocytes  Click here for additional data file

Paper: PMC10551668 (part 1 of 4)
